Source: Rummagene, which extracts columns of genes from supplementary tables. Genes are given as human symbols even where the study used another organism, and not in the table's order.

Genes (14): AKT1, BRAF, EGFR, ERBB2, FOXL2, GNA11, KIT, KRAS, MET, NRAS, PDGFRA, PIK3CA, RET, TP53
Column: pone.0211477.s013.xlsx-Sheet1-S5_Table_Comparison_of_mutation_number_between_CCS1_and_CCS3_for_each_gene
Caption: no significant differences between these two groups for any of the 15 cancer-related genes (**S5 Table**)  Comparison of mutation number between CCS1 and CCS3 for each gene.We examined the frequency of mutation accumulation from normal/adenoma tissues to cancerous tissues in each gene for SACs between the CCS1 and CCS3 groups.ϖ; CCS1: CDX2+, HTR2B-, FRMD6-, ZEB1- and MSS/MSI-L, CCS3: CDX2-, HTR2B+, FRMD6+, ZEB1+ and MSI-L/MSS. *p < 0.05.(XLSX)  Click here for additional data file

Genes (15): AKT1, BRAF, EGFR, ERBB2, FOXL2, GNA11, GNAQ, KIT, KRAS, MET, NRAS, PDGFRA, PIK3CA, RET, TP53
Column: pone.0211477.s012.xlsx-Sheet1-Unnamed_1
Caption: or adenoma-adjacent tissue in 15 cancer-related genes among each CCS group (Table 2 and **S4 Table**)  The accumulation of mutations in SACs of normal or adenoma-adjacent tissue in 15 cancer-related genes.We investigatedsomatic mutations of 24 SAC cases.(XLSX)  Click here for additional data file

Paper: PMC6382106
